Gene lists read by software from the paper's tables and supplementary files (Rummagene). Names were converted to human gene symbols, whatever the organism studied; row order is not kept.

Genes (5): UGT1A1 SLCO1B3 BLVRA HMOX1 SLCO1B1
Column: 12887_2024_Article_4537.nxml-Table_3-Gene; 12887_2024_Article_4537.nxml-Table_6-Gene

Paper: PMC10811893
